Gene lists read by software from the paper's tables and supplementary files (Rummagene). Names were converted to human gene symbols, whatever the organism studied; row order is not kept.

Genes (64): ADCY1 BIRC3 BMP2 CCDC180 CCL2 CCL20 CCL7 CD83 CFAP298-TCP10L CSF3 CXCL1 CXCL2 CXCL3 CXCL5 CXCL6 CXCL8 ENO4 FAM81A FGF14 GCH1 GOLGA8G ICAM1 IER3 IL1A IL1B IL32 IL37 IL4I1 IL6 IRAK2 KLHL38 LGI2 LIF LRRC43 MACROD2 MYO18A NFKB2 NFKBIA NFKBIE NHLH1 POU2F2 PPFIA2 PPP4R4 RAB27B RAB9B RELB RIPOR3 RRAD SLAMF8 SOD2 SULT1A3 SYNJ2BP-COX16 TCIM TMEM178B TNFAIP2 TNFAIP3 TNFAIP8 TNFRSF6B TNIP3 TRIM47 USP2 VCAM1 ZNF536 ZSWIM4
Column: mmc1.xlsx-data3_fc2___raw_p-Unnamed_3
Caption: Multimedia component 1

Genes (37): ADCY1 BIRC3 BMP2 CCL2 CCL20 CCL7 CSF3 CXCL1 CXCL2 CXCL3 CXCL5 CXCL6 CXCL8 ENO4 FGF14 GCH1 ICAM1 IL1A IL1B IL32 IL37 IL4I1 IL6 IRAK2 LIF NFKB2 NFKBIA NFKBIE POU2F2 RAB27B RAB9B RELB SOD2 SULT1A3 TNFAIP3 TNFRSF6B VCAM1
Column: mmc1.xlsx-KEGG_genes-Gene_Symbol
Caption: Multimedia component 1

Genes (62): ADCY1 BIRC3 BMP2 CCL2 CCL20 CCL7 CD83 CFAP298-TCP10L CSF3 CXCL1 CXCL2 CXCL3 CXCL5 CXCL6 CXCL8 ENO4 FAM81A FGF14 GCH1 GOLGA8G ICAM1 IER3 IL1A IL1B IL32 IL37 IL4I1 IL6 IRAK2 KLHL38 LGI2 LIF LRRC43 MACROD2 NFKB2 NFKBIA NFKBIE NHLH1 POU2F2 PPFIA2 PPP4R4 RAB27B RAB9B RELB RIPOR3 RRAD SLAMF8 SOD2 SULT1A3 SYNJ2BP-COX16 TCIM TMEM178B TNFAIP2 TNFAIP3 TNFAIP8 TNFRSF6B TNIP3 TRIM47 USP2 VCAM1 ZNF536 ZSWIM4
Column: mmc1.xlsx-GO_genes-Gene_Symbol
Caption: Multimedia component 1

Paper: PMC10630598
